Gene lists read by software from the paper's tables and supplementary files (Rummagene). Names were converted to human gene symbols, whatever the organism studied; row order is not kept.

Genes (34): ADAM29, AJUBA, BAP1, CCND1, CCSER1, CDKN2A, CREBBP, EGFR, EP300, ERBB2, FAM135B, FAT1, FAT2, FBXW7, FOXA1, KDM6A, KLF5, KRAS, LRP1B, NFE2L2, NOTCH1, NOTCH3, PIK3CA, PTCH1, PTEN, RB1, SOX2, SUFU, TERT, TET2, TGFBR2, TP53, YAP1, ZNF750
Column: 41467_2021_25202_MOESM5_ESM.xlsx-a_Survival_analysis_for_SMGs-Gene_symbol
Caption: Supplementary Data 3

Genes (124): ABL1, ABL2, AJUBA, AKT1, APC, ARID1A, ARID1B, ARID2, ARID3A, ARID4A, ARID4B, ARID5B, ASH1L, ASH2L, ATM, ATR, AXIN2, BAP1, BCL2L1, BIRC2, BIRC6, CCND1, CDK1, CDK2, CDK4, CDK6, CDKN2A, CHD1, CHD2, CHD3, CHD4, CHD6, CHD7, CHD8, CHD9, CHEK1, CHEK2, CHUK, CREBBP, CTNNB1, DAAM1, DAAM2, DLK1, DLL1, DVL1, DVL2, DVL3, E2F1, E2F4, EGFR, EP300, ERBB2, ERBB3, FAT1, FAT2, FAT4, FBXW11, FBXW2, FBXW5, FBXW8, FBXW9, FGF2, FGFR1, HGF, JAG1, JARID2, KDM1A, KDM1B, KDM2A, KDM2B, KDM3A, KDM3B, KDM4A, KDM4B, KDM5A, KDM5B, KDM5C, KDM6A, KMT2C, KMT2D, KRAS, LRP1, MAML1, MDM2, MET, MRAS, MTOR, NCOR1, NCOR2, NOTCH1, NOTCH2, NOTCH3, NSD1, NSD2, NSD3, NTRK2, PBRM1, PIK3CA, PRDM1, PRDM10, PRDM2, PTEN, PTPN11, RAF1, RB1, RICTOR, SAXO6, SETD1A, SETD1B, SETD2, SETD3, SETD7, SFRP1, SFRP2, SFRP4, SMARCC1, SMARCC2, SOS1, SOS2, SPEN, TP53, TSC1, TSC2, YAP1
Column: 41467_2021_25202_MOESM5_ESM.xlsx-b_Proteomic_analysis-Unnamed_1
Caption: Supplementary Data 3

Genes (101): ABL1, ABL2, AJUBA, AKT1, APC, ARID1A, ARID1B, ARID2, ARID3A, ARID4A, ARID4B, ARID5B, ASH1L, ASH2L, ATM, ATR, AXIN2, BIRC2, BIRC6, CCND1, CDK1, CHD1, CHD2, CHD3, CHD4, CHD6, CHD7, CHD8, CHD9, CHEK1, CHEK2, CREBBP, CTNNB1, DAAM1, DAAM2, DVL1, DVL2, DVL3, E2F1, E2F4, EGFR, EP300, ERBB2, ERBB3, FAT1, FAT2, FAT4, FBXW5, FBXW9, FGFR1, JAG1, KDM1A, KDM1B, KDM2A, KDM2B, KDM3A, KDM3B, KDM4A, KDM4B, KDM5A, KDM5B, KDM5C, KDM6A, KMT2C, KMT2D, LRP1, MAML1, MDM2, MET, MTOR, NCOR1, NCOR2, NOTCH1, NOTCH2, NOTCH3, NSD1, NSD2, NSD3, PBRM1, PRDM1, PRDM10, PRDM2, PTEN, PTPN11, RAF1, RB1, RICTOR, SAXO6, SETD1A, SETD1B, SETD2, SETD3, SMARCC1, SMARCC2, SOS1, SOS2, SPEN, TP53, TSC1, TSC2, YAP1
Column: 41467_2021_25202_MOESM5_ESM.xlsx-c_Phosphorylation_analysis-Unnamed_2
Caption: Supplementary Data 3

Genes (456): A2ML1, ABCA8, ABLIM1, ABLIM3, ACOX3, ACP3, ADAMTS12, ADAMTS16, ADAMTS2, ADAMTS7, ADAMTSL5, ADH1B, ADH7, ADIRF, AGR2, AGR3, AHNAK, AIF1L, ALDH3A1, ALOX12, ALOX15B, ANKRD22, ANKRD35, ANLN, ANO1, ANOS1, ANXA1, ANXA10, ANXA13, ANXA8, ANXA8L1, ANXA9, APCS, APOB, APOBEC3A, APOL2, AQP3, ARHGEF10L, ARSF, ASPA, ASPG, ASPRV1, ATP13A4, ATP1A2, ATP6V1C2, AURKA, AZU1, B3GNT9, BBOX1, BCAT1, BICDL2, BLNK, BMP1, BNIPL, BPI, BPIFB1, BPIFB2, C1QTNF2, C1QTNF7, C1orf116, C5AR1, C6orf132, CA9, CAB39L, CAMP, CAPN14, CAPN5, CASP14, CASQ2, CCDC80, CCN1, CD207, CD276, CDK1, CEACAM5, CEACAM7, CEACAM8, CEBPB, CES2, CHI3L1, CIMAP2, CKS1B, CLCA4, CLEC11A, CLIC3, CLSTN1, CMA1, CNFN, COL10A1, COL11A1, COL12A1, COL3A1, COL5A1, COL6A5, COL6A6, COL8A2, CPA3, CPNE6, CPXM1, CRABP2, CRACDL, CRB3, CRCT1, CRISP3, CRNN, CRTAP, CRYAB, CRYBG1, CRYBG2, CSTA, CSTB, CTHRC1, CTNNBIP1, CTSK, CWH43, CXCL1, CXCL17, CXCL8, CYBB, CYP1B1, CYP2C18, CYP3A5, CYP4F12, CYP4F22, CYSRT1, DAPL1, DEFA1, DEGS2, DENND2C, DHCR7, DHRS1, DLGAP5, DMKN, DSC2, DSG1, DSG3, DSP, DUOX1, DUOXA1, ECM1, ECT2, EIF5A2, ELANE, ENDOU, ENPP6, EPCAM, EPHA1, EPHX2, EPHX3, EPM2A, EPS8L1, EPS8L2, EPSTI1, EVPL, FABP4, FAM25G, FAM3B, FAM3D, FAP, FBN2, FCER1G, FCGBP, FGFBP1, FHL1, FKBP10, FKBP14, FKBP9, FLG, FMO2, FNDC1, FNDC3B, FST, FUT2, FUT5, FUT6, GALNT12, GBP1, GBP5, GBP6, GDA, GDPD3, GFPT2, GJB2, GKN1, GKN2, GLTP, GNAO1, GNG7, GOLIM4, GPD1L, GPRIN1, GPS2, GPT2, GPX7, GPX8, GREM2, GRPEL2, GSTM5, GYS2, HAPLN3, HK3, HMGA2, HMGB3, HOPX, HPCAL4, HSD11B1, HTRA1, HTRA3, IDO1, IFI44, IFI44L, IFIT1, IFIT3, IFITM3, IGF2BP1, IGF2BP2, IGF2BP3, IGFBP7, IGFL1, IGSF1, IKBIP, IL1RN, IL36A, IL36G, INCENP, INHBA, ISG15, ITGA8, ITIH5, IVL, JUP, KIF11, KIF23, KLK11, KLK12, KLK13, KLK8, KRT1, KRT13, KRT15, KRT17, KRT28, KRT3, KRT36, KRT4, KRT73, KRT74, KRT75, KRT76, KRT77, KRT78, KRT82, KYNU, LAMA1, LAMC2, LCN1, LDB3, LIMD2, LIPF, LNX1, LOXL2, LPCAT1, LRRC15, LTF, LY6D, LY6G6C, LYPD2, LYPD3, MAB21L4, MAGEA1, MAGEA4, MAGEA9, MAPT, MARCKSL1, MB, MCEMP1, MCM6, MDK, MFAP4, MGLL, MINDY1, MKI67, MME, MMP1, MMP10, MMP11, MMP12, MMP13, MMP14, MMP2, MMP3, MMP9, MNDA, MPP7, MSR1, MTHFD1L, MTHFD2, MUC21, MUC5AC, MUC5B, MUC6, MX1, MXRA5, MYOC, NCCRP1, NEBL, NEGR1, NIBAN2, NIPAL1, NNMT, NT5C1A, OCLN, OLFM4, OLFML1, OMD, P2RX1, P3H1, P3H2, P3H3, P3H4, P4HA1, P4HA2, PADI1, PADI3, PADI4, PCDH1, PCP4, PDE2A, PDPN, PEG10, PGC, PITX1, PKP1, PKP3, PLA2G4B, PLAU, PLEKHA7, PLIN2, PLLP, PLOD1, PLOD2, POSTN, PPL, PRSS27, PSCA, PTGS2, PTK6, PTN, PXDN, PYCR2, PYGM, RAB25, RAB27B, RAPGEFL1, RASAL1, RCN3, RDH12, RHCG, RHOD, RNF141, S100A12, S100A14, S100A16, S100A8, S100A9, SASH1, SBSN, SCARA5, SCEL, SCIN, SCN7A, SDCBP2, SDHAF2, SDR16C5, SDS, SERPINB1, SERPINB13, SERPINB2, SERPINB3, SERPINB4, SERPINE1, SERPINH1, SFRP4, SH3BGRL2, SHMT1, SIGLEC5, SLC16A7, SLC26A6, SLC2A3, SLC39A13, SLC39A14, SLC7A8, SLURP1, SLURP2, SNCG, SORBS2, SPARC, SPC25, SPINK5, SPINK7, SPRR1A, SPRR1B, SPRR2A, SPRR2D, SPRR3, SPTBN2, ST6GALNAC1, STMN1, SULF1, SULT2B1, SVBP, TACSTD2, TCHH, TFRC, TGM1, TGM3, TGM5, THBS1, THBS2, TIPIN, TJP3, TK1, TMEM35A, TMEM40, TMEM45A, TMEM79, TMPRSS11A, TMPRSS11B, TMPRSS11D, TMPRSS11E, TNC, TNFAIP6, TNXB, TOM1L2, TOP2A, TP53, TPD52L1, TPRG1, TPSAB1, TPX2, TRIM16, TRIM29, TTC22, TTC9, TTYH3, TYMP, UBE2C, UBL3, UGT1A7, VCAN, VSIG10L, VSIG8, WNK4, WNT4, ZG16B, ZNF185
Column: 41467_2021_25202_MOESM8_ESM.xlsx-a_Query_signature_for_EC-Gene_symbol
Caption: Supplementary Data 6

Genes (110): ADH1B, ADIPOQ, ADRM1, AGR2, ATAD2, ATN1, ATP6V1F, ATP6V1G1, BCHE, C1orf174, CARHSP1, CHAF1A, CISD1, CLEC3B, CMA1, COPS7B, COX7C, CPA3, CPS1, CYBA, DNAJC5, ELOA, ENAH, ENDOU, FAM241A, FAM3D, FIP1L1, GRPEL1, H1-10, HAUS1, HELLS, HLTF, HMCES, HMGN2, HNRNPAB, HTATSF1, IL1RN, KIAA1143, KIF11, KRT13, LIG1, LUC7L3, MAGOHB, MBD3, MED8, MELTF, MFAP4, MGA, MKI67, MRPS18A, MRPS28, MSH2, MSH6, MSR1, MUC5B, NASP, NCAPG, NCBP2, NFYB, NUCKS1, NUCLEOLIN, PADI1, PARL, PCID2, PFN2, PHF3, PIGR, PIR, PLIN2, PPIG, PRCC, PRKACA, PRSS27, PTGS1, PYCR2, RPE, RPL13, RPL34, RPL35A, RPRD1A, RPS10, SAAL1, SCAF4, SEH1L, SERPINA4, SF3B4, SF3B5, SH3BGRL2, SMARCA4, SMARCC1, SMARCE1, SMU1, SNRPC, STK17B, STMN1, SUMO1, TAGLN3, TGS1, TIMM13, TMPRSS11A, TOMM34, TPX2, TSN, UBE2E1, UBR7, USP13, XXYLT1, ZMAT2, ZNF207, ZNF609
Column: 41467_2021_25202_MOESM8_ESM.xlsx-c_Query_signature_for_S2-Gene_symbol
Caption: Supplementary Data 6

Genes (160): ABI3BP, ACTA1, ACTG2, ADRM1, AGR2, AHSG, ANXA8L1, AOC3, APCS, APOM, ARK2N, ATAD2, ATP6V1F, ATP6V1G1, BCHE, C1orf174, CAB39L, CARHSP1, CAVIN1, CFHR1, CHAF1A, CHAF1B, CISD1, CKB, CMA1, CNBP, COL14A1, COL15A1, COL28A1, CPA3, CPTP, CRIP1, CRIP2, CYBA, DDX52, DNAJC5, DNMT3A, DSTN, EHD2, ELOA, ENAH, FABP4, FAM241A, FHL1, FIP1L1, GGA1, GKN1, GRPEL1, H1-10, HBA1, HBB, HBD, HELLS, HMCES, HMGN1, HMGN2, HMGN4, HNRNPA0, HNRNPAB, HPGD, HSPB6, HTATSF1, IL1RN, IMPA2, INO80, ITGA7, KIAA1143, KIF11, KIFC1, KIN, LAMB2, LDB3, LIG1, LPP, MAOB, MAP2K1, MBD3, MBNL1, MED1, MED8, MFAP4, MFAP5, MGA, MKI67, MLLT1, MORF4L1, MRGPRF, MRPS18A, MSH2, MSH6, MYL9, MYLK, NASP, NCAPG, NFYB, NOAZFP, NUCKS1, NUCLEOLIN, OGN, PADI1, PARVA, PCID2, PCNP, PFN2, PHF3, POTEF, POTEJ, PPIG, PRCC, PRKACA, PRSS27, PTGS1, PYGM, RBBP6, RPE, RPL13, RPL24, RPL34, RPL35A, RPRD1A, RPS28, RPS7, RRAS, RRP15, S100A2, SCAF4, SEH1L, SELENBP1, SERPINB13, SF3A2, SF3B5, SLC25A4, SLC4A1, SMARCE1, SMU1, SNRPC, STEAP4, STK17B, STMN1, SULT1A4, SUMO1, SYVN1, TIMM13, TIMM21, TIMP3, TMEM131, TMEM40, TMOD1, TPPP3, TPSAB1, TPX2, TUT1, UBE2E1, UBN2, UBR7, USP13, ZMAT2, ZMYM4, ZNF609, ZNF644
Column: 41467_2021_25202_MOESM8_ESM.xlsx-g_GW8510_treatment-Gene_symbol
Caption: Supplementary Data 6

Genes (134): ABI3BP, ACTA1, ACTG2, AGR2, AHSG, ANXA8L1, AOC3, APCS, APOC3, APOM, ATAD2, BCHE, CAB39L, CARHSP1, CFHR1, CHAF1A, CHAF1B, CISD1, CKB, CMA1, COL14A1, COL15A1, COL28A1, COL4A1, COX7C, CPA3, CRIP1, CRIP2, CYBA, DDX52, DNAJC5, DNMT3A, DSTN, EHD2, ENAH, ENDOU, FABP3, FHL1, FIP1L1, GKN1, GPX3, GRPEL1, H1-10, HBA1, HBB, HBD, HELLS, HMGN1, HMGN4, HNRNPA0, HNRNPAB, HPGD, HSPB6, HTATSF1, IL1RN, IMPA2, INO80, ITGA7, KIAA1143, KIN, KRT4, LAMB2, LDB3, LPP, MAOB, MAP2K1, MARCKSL1, MBD3, MBNL1, MED1, MELTF, MFAP4, MFAP5, MGA, MKI67, MORF4L1, MRPS18A, MRPS28, MUC21, MYL9, MYLK, NCAPG, NEMP1, OGN, PADI1, PARVA, PCID2, PHF3, POTEF, POTEJ, PPIG, PRSS27, PSIP1, PTGS1, PYCR2, PYGM, RBBP6, RPE, RPS28, RRP15, RTN3, S100A2, SBSPON, SEH1L, SELENBP1, SERPINB13, SF3A2, SF3B4, SF3B5, SLC25A4, SLC4A1, SMARCA4, SMARCC1, SMARCE1, SMU1, SNRPC, SNTB1, SOD3, STEAP4, STK17B, STMN1, TIMM13, TIMM21, TIMP3, TMEM40, TMOD1, TPPP3, TPSAB1, TPX2, XXYLT1, ZMAT2, ZMYM4, ZNF609, ZNF644
Column: 41467_2021_25202_MOESM8_ESM.xlsx-h_Menadione_treatment-Gene_symbol
Caption: Supplementary Data 6

Genes (144): ABI3BP, ACTA1, ACTG2, ADH1B, AGR2, ANXA8L1, AOC3, APCS, APOC3, APOM, ATAD2, ATP6V1F, BCHE, C1orf174, CAB39L, CARHSP1, CFHR1, CHAF1A, CHAF1B, CISD1, CKB, CMA1, COL14A1, COL15A1, COL28A1, COL4A1, COX7C, CPA3, CRIP1, CRIP2, DDX52, DNAJC5, DNMT3A, DSTN, ELOA, ENAH, ENDOU, FABP3, FABP4, FHL1, FIP1L1, GKN1, GPX3, GRPEL1, HBA1, HBB, HBD, HELLS, HMCES, HMGN1, HMGN2, HMGN3, HMGN4, HNRNPA0, HNRNPAB, HPGD, HSPB6, HTATSF1, IL1RN, INO80, ITGA7, KIFC1, KRT4, LDB3, LPP, MAOB, MAP2K1, MARCKSL1, MBD3, MBOAT2, MED1, MED8, MELTF, MFAP4, MFAP5, MGA, MKI67, MLLT1, MORF4L1, MRPS18A, MRPS28, MYL9, MYLK, NEMP1, OGN, PADI1, PARVA, PCID2, PHF3, POTEF, POTEJ, PPIG, PRCC, PRSS27, PSIP1, PTGS1, PYCR2, PYGM, RBBP6, RPS28, RPS7, RRP15, RTN3, SBSPON, SCAF4, SEH1L, SELENBP1, SERPINB13, SF3A2, SF3B4, SF3B5, SLC25A4, SLC4A1, SMARCA4, SMARCC1, SMARCE1, SMU1, SNRPC, SNTB1, SOD3, STEAP4, STK17B, STMN1, SULT1A4, SUMO1, SYVN1, TBL1X, TIMM13, TIMM21, TIMP3, TMEM131, TMEM40, TMOD1, TPPP3, TPSAB1, TPX2, UBE2E1, UBN2, USP13, XXYLT1, ZMAT2, ZMYM4, ZNF609, ZNF644
Column: 41467_2021_25202_MOESM8_ESM.xlsx-i_Sulconazole_treatment-Gene_symbol
Caption: Supplementary Data 6

Genes (30): AJUBA, BAP1, CCND1, CDKN2A, CREBBP, EGFR, EP300, ERBB2, FAT1, FAT2, FBXW7, FOXA1, KDM6A, KLF5, KMT2D, KRAS, LRP1B, NOTCH1, NOTCH3, PIK3CA, PTCH1, PTEN, RB1, SOX2, SUFU, TET2, TGFBR2, TP53, YAP1, ZNF750
Column: 41467_2021_25202_MOESM10_ESM.xlsx-Fig_2i-SMG; 41467_2021_25202_MOESM10_ESM.xlsx-Fig_2i-SMG_1

Genes (229): ABCA8, ABI3BP, ACTA1, ACTG2, ADH1B, ADIPOQ, ADRM1, ADSS1, AGR2, AHSG, ANXA8L1, AOC3, APCS, APOC3, APOM, ARK2N, ASPA, ATAD2, ATN1, ATP6V1F, ATP6V1G1, BCHE, C1orf174, CAB39L, CARHSP1, CAVIN1, CFHR1, CHAF1A, CHAF1B, CISD1, CKB, CMA1, CNBP, COL14A1, COL15A1, COL28A1, COL4A1, COX7C, CPA3, CPS1, CPTP, CRIP1, CRIP2, CWC27, CYBA, DDX52, DNAJB5, DNAJC5, DNMT3A, DOK1, DSTN, EHD2, ELN, ELOA, ENAH, ENDOU, FABP3, FABP4, FAM241A, FAM3D, FHL1, FIP1L1, GGA1, GKN1, GPX3, GRPEL1, GSTT2, H1-10, HAUS1, HBA1, HBB, HBD, HELLS, HLTF, HMCES, HMGN1, HMGN2, HMGN3, HMGN4, HNRNPA0, HNRNPAB, HPGD, HSPB6, HTATSF1, IL1RN, IMPA2, INO80, IREB2, ITGA7, ITIH5, KIAA1143, KIF11, KIFC1, KIN, KRT13, KRT4, LAMB2, LDB3, LIG1, LPP, LUC7L3, MAGOHB, MAOB, MAP2K1, MARCKSL1, MBD3, MBNL1, MBOAT2, MED1, MED8, MELTF, MFAP4, MFAP5, MGA, MKI67, MLLT1, MORF4L1, MPZ, MRGPRF, MRPS18A, MRPS28, MSH2, MSH6, MSR1, MUC21, MYL9, MYLK, MYZAP, NASP, NCAPG, NCBP2, NEMP1, NFYB, NMNAT3, NOAZFP, NUCKS1, NUCLEOLIN, OGN, PADI1, PARVA, PCID2, PCNP, PFN2, PHF3, PLIN2, POTEF, POTEJ, PPFIA3, PPIG, PRCC, PRKACA, PRSS27, PRTN3, PSIP1, PTGS1, PYCR2, PYGM, RABL2A, RBBP6, RPE, RPIA, RPL13, RPL24, RPL34, RPL35A, RPRD1A, RPS10, RPS28, RPS7, RRAS, RRP15, RTN3, S100A2, SAAL1, SBSPON, SCAF4, SEH1L, SELENBP1, SERPINA4, SERPINB13, SF3A2, SF3B4, SF3B5, SGCE, SH3BGRL2, SLC25A4, SLC27A6, SLC4A1, SMARCA4, SMARCC1, SMARCE1, SMU1, SNRPC, SNTB1, SOD3, SRP9, STEAP4, STK17B, STMN1, SULT1A4, SUMO1, SYVN1, TBL1X, TGS1, TIMM13, TIMM21, TIMP3, TMEM131, TMEM40, TMOD1, TMPRSS11A, TOMM34, TPPP3, TPSAB1, TPX2, TRMT61A, TSN, TUT1, UBE2E1, UBN2, UBR7, USP13, VANGL2, XXYLT1, ZMAT2, ZMYM4, ZNF207, ZNF609, ZNF644
Column: 41467_2021_25202_MOESM6_ESM.xlsx-d_DE_proteins_S2_vs_S1-Gene_symbol
Caption: Supplementary Data 4

Genes (986): AAK1, ABCC1, ABCC3, ABI2, ABL1, ACBD3, ACIN1, ACO2, ACTG2, ACTN1, ACTN4, ADAMTSL4, ADCY6, ADD2, ADGRA2, ADGRE3, AFAP1, AFAP1L2, AFDN, AFF4, AHCTF1, AHNAK, AHNAK2, AIFM1, AKAP11, AKAP13, AKAP8, AKAP9, ALB, ALX4, AMFR, AMOT, AMPH, ANK1, ANK2, ANK3, ANKRD11, ANKRD12, ANKRD17, ANKRD27, ANKS1A, ANLN, ANO9, ANXA1, ANXA2, AP2M1, ARAF, ARFGAP2, ARFGEF3, ARHGAP10, ARHGAP23, ARHGAP31, ARHGAP32, ARHGAP6, ARHGEF11, ARHGEF17, ARHGEF2, ARHGEF28, ARHGEF40, ARID2, ARID4B, ASAP1, ASPM, ATAD2B, ATG2B, ATG4B, ATL2, ATP1A2, ATP2B4, ATRX, AUTS2, BACH1, BAD, BAP1, BAZ1A, BAZ2B, BCAR1, BCAS1, BCL11B, BCL2L13, BCL6, BCL9, BCLAF1, BCLAF3, BCR, BICD2, BICDL2, BLNK, BLOC1S3, BLTP1, BNIP5, BOD1L1, BPTF, BRD3, BRD8, BRD9, BRIP1, BRME1, BTAF1, BTBD7, BTK, BTRC, BUD13, C1orf116, C1orf21, C2CD2, C2CD2L, C2CD5, C4A, C4B, CA1, CA2, CABIN1, CACNA1H, CALML3, CAMK1, CAMK2A, CAMK2B, CAMK2D, CAMK4, CAMSAP1, CAMSAP2, CAP2, CARHSP1, CARMIL1, CARMIL2, CASC3, CASKIN1, CASKIN2, CAST, CAVIN1, CBARP, CBFA2T2, CBLB, CBR1, CBX3, CC2D1A, CC2D1B, CCAR2, CCDC120, CCDC137, CCDC177, CCDC6, CCDC9, CCDC93, CCM2, CCND3, CCNK, CCP110, CD22, CD274, CDC42BPB, CDH11, CDK12, CDK16, CDKN2AIP, CDR2L, CDS2, CENPF, CEP112, CEP135, CEP164, CEP170, CEP170B, CEP85L, CERT1, CGN, CGNL1, CHAMP1, CHCHD3, CHD3, CHD8, CHD9, CHIC1, CIC, CIZ1, CKB, CLASP1, CLASP2, CLCC1, CLCN7, CLDN5, CLIP2, CLMN, CLOCK, CNKSR1, CNOT12, CNOT3, CNTROB, COBL, COL6A2, COL6A3, CORO7, CRACD, CRACDL, CRAMP1, CRCT1, CREB1, CREB3L2, CRMP1, CRNN, CRYBG3, CSTF2T, CTAGE1, CTNND1, CTPS1, CTTN, CUL4B, CWC25, CWC27, CYB5R3, CYBRD1, CYLD, DAB2IP, DACT3, DAG1, DDX20, DENND4C, DENND5A, DFFA, DGKQ, DHRS7, DHX57, DIAPH1, DICER1, DIP2A, DIP2C, DLG1, DMD, DMWD, DMXL1, DNAJC9, DNM1, DNTTIP2, DOCK10, DOCK4, DOCK6, DPY19L3, DSC3, DSG2, DSP, DST, DTNA, DTNB, DTNBP1, DVL2, DVL3, DYNC1I1, DYNC1I2, E2F8, ECM1, ECT2, EEIG1, EHBP1, EHMT1, EHMT2, EIF4B, EIF4ENIF1, ELL, EMD, EML1, EP400, EPB41, EPB41L1, EPB41L3, EPB41L4A, EPHA2, EPHX3, EPPK1, EPS15, ERCC5, ERCC6, ERCC6L2, ERP44, ESF1, ESYT2, EVPL, EXO1, EXOC4, EXPH5, FAM110A, FAM117B, FAM135A, FAM168A, FAM171A1, FARP2, FASTKD4, FCGRT, FGD6, FHIP2A, FIP1L1, FKBP15, FLAD1, FLG, FLNA, FLNB, FLNC, FNDC1, FNDC3A, FOSB, FRMD4B, FSCN1, FUBP1, FYN, GAB2, GAB3, GALNT11, GAS2, GAS2L1, GATAD2B, GBF1, GCN1, GHDC, GIT1, GJA1, GLCCI1, GMDS, GMIP, GNPAT, GON4L, GPATCH11, GPATCH8, GPRIN1, GPSM2, GRAMD1A, GRHL1, GSDMD, GTF2I, GTF3C1, GTSE1, HABP4, HAPSTR1, HBB, HCFC1, HDAC5, HDGF, HDGFL3, HDLBP, HECA, HECTD1, HECTD4, HERC1, HIC1, HID1, HIPK3, HIVEP1, HIVEP3, HMGN1, HMGN3, HNRNPA1L2, HNRNPM, HNRNPU, HOPX, HOXA3, HP1BP3, HSP90B1, HSPA1B, HSPB1, HTATSF1, HYCC2, IBTK, IFNGR1, IFT46, IGFBP3, IGHMBP2, IGSF9, IGSF9B, IK, ILK, ILKAP, IQGAP1, IQSEC1, IRS1, IRS2, ITGB4, ITPKB, ITPRID2, ITSN1, IVNS1ABP, JADE2, JAKMIP3, JAZF1, JMJD1C, KANK1, KANK2, KAT14, KAT8, KATNIP, KDM1B, KDM2B, KDM3A, KDM4C, KDM5A, KDM5B, KEL, KIAA0408, KIAA0930, KIAA1217, KIAA1671, KIF13B, KIF1A, KIF4A, KLRG2, KMT2A, KMT2C, KMT2D, KMT2E, KPNA6, KPRP, KRT10, KRT13, KRT14, KRT16, KRT19, KRT5, KRT78, KRT79, KRT8, KTI12, LARP4B, LAT2, LCP1, LDB1, LEO1, LGALS1, LIG3, LMCD1, LMNA, LMNB1, LMNB2, LMO7, LMOD1, LPIN3, LPP, LRIF1, LRP12, LRRFIP1, MACF1, MAGED2, MAGI3, MAML1, MAML2, MAP1A, MAP1B, MAP1S, MAP3K1, MAP3K11, MAP3K2, MAP3K20, MAP3K3, MAP3K5, MAP3K6, MAP4K4, MAP7, MAP7D1, MAP7D2, MAPK13, MARF1, MARK1, MARK2, MAST2, MATK, MCF2L, MCRS1, MDC1, MDH2, MED12, MED13L, MED19, MEX3A, MEX3C, MGA, MGMT, MIA2, MICAL3, MICALL2, MIER1, MINK1, MIS18BP1, MISP3, MITF, MKI67, MLLT3, MLLT6, MLPH, MNX1, MRC2, MRE11, MRTFB, MSH6, MSL3, MSN, MSR1, MTCL1, MTFR1, MTMR1, MUC5AC, MVD, MYCT1, MYH10, MYH11, MYH2, MYH7, MYH9, MYLK, MYO1C, MYO6, MYO9B, MYRIP, NABP2, NASP, NAV1, NAV2, NAV3, NCAPD2, NCBP3, NCK1, NCK2, NCKAP5, NCKAP5L, NCOA3, NCOA5, NCOA6, NCOR1, NCOR2, NDRG3, NEK1, NEK6, NES, NEXN, NFATC2, NFIB, NFIC, NFIL3, NFIX, NHSL1, NIPBL, NKAP, NKTR, NMD3, NMT2, NOL8, NOMO1, NONO, NOS3, NOTCH2, NPDC1, NPM1, NR3C1, NRBP1, NSFL1C, NTHL1, NUCLEOLIN, NUFIP2, NUMA1, NUMB, NUS1, OAS2, OBSCN, OFD1, OSBPL10, OSBPL3, OSBPL5, P2RX1, P4HB, PABIR2, PAF1, PAK2, PAK6, PARD3, PARD6G, PBX2, PCDH1, PCF11, PCM1, PCNT, PCNX3, PCTP, PCYT1B, PDLIM5, PDS5B, PDXDC1, PDZD2, PEAK1, PEX14, PGD, PGM2, PHC3, PHETA1, PHF2, PHF3, PHLDB1, PHLDB2, PIK3R1, PIKFYVE, PIN1, PITPNC1, PITPNM3, PJA1, PKN2, PKP1, PKP4, PLEC, PLEKHA1, PLEKHA2, PLEKHA3, PLEKHA7, PLEKHG3, PLEKHG6, PLEKHH2, PLIN4, PLPP6, PLXDC2, PLXNA2, PML, PNN, PNPLA6, PNPO, POF1B, POLD3, POLR2A, POLR2M, POM121C, POPDC1, POU3F3, PPFIBP1, PPIP5K2, PPP1R10, PPP1R12A, PPP1R13L, PPP1R37, PPP3CA, PPP4R2, PPP6R1, PPP6R3, PRDM2, PRKAA2, PRKAR2A, PRKCD, PRKCE, PRKD2, PRKDC, PROB1, PRPSAP2, PRR12, PRR5, PRRC2A, PRRC2B, PRRG4, PRUNE2, PSMA2, PSMA4, PSMC5, PSMD1, PSMD3, PTPN1, PTPN12, PTPN21, PTPN7, PXN, QSER1, RAB11A, RAB1A, RAB1B, RAB8B, RABEP2, RABGAP1, RABGAP1L, RABGEF1, RAI14, RALY, RANBP2, RAP1A, RAP1B, RAPH1, RASAL2, RBBP6, RBBP8NL, RBM12B, RBM15, RBM20, RBM26, RCOR2, RECQL, RECQL4, RERE, REV3L, RGL2, RGPD2, RGPD8, RGS3, RHPN2, RICTOR, RIF1, RLF, RNF19B, RPA1, RPL34, RPL35A, RPRD2, RPS28, RPS6KA1, RPS6KC1, RPTN, RRM2B, RSF1, RTKN, RTN4, RTP4, RUNX1, S100A13, SACK1H, SAE1, SAFB, SAFB2, SAMTOR, SBF1, SCAF1, SCAF11, SCAMP3, SCARF2, SCEL, SCN7A, SCRIB, SEC16A, SEMA6A, SEPSECS, SERBP1, SERINC3, SERPINA3, SETD2, SETMAR, SF3B1, SF3B2, SGIP1, SH3PXD2A, SHANK2, SHANK3, SHB, SHROOM2, SHROOM3, SIGLEC1, SIGLEC10, SIK3, SIPA1L1, SIPA1L2, SIRT1, SKA2, SKAP2, SKIC2, SLC26A2, SLC26A9, SLC2A1, SLC2A13, SLC35C1, SLC38A10, SLC38A7, SLC4A1, SLC4A3, SLK, SMC1A, SMC5, SMCR8, SMTN, SNPH, SNTB1, SNTB2, SNX11, SNX2, SNX27, SNX29, SNX33, SOCS6, SON, SORBS3, SOX13, SOX2, SOX6, SP100, SP140, SPAG9, SPATA7, SPATS2, SPECC1L, SPEG, SPEN, SPINDOC, SPINK7, SPTA1, SPTAN1, SPTBN1, SRGAP2, SRGAP3, SRP54, SRRM1, SRRM2, SRSF2, SRSF3, SRSF6, SSH1, STIM1, STK26, STK3, STK4, STOX2, STRN3, STT3B, STX1B, STXBP3, STXBP5, SUB1, SUCO, SUN2, SUPT6H, SVIL, SYBU, SYNE2, SYNJ2BP, SYNM, SYNPO, SYTL4, SYVN1, SZRD1, TACC1, TACC2, TAOK2, TASOR, TBC1D17, TBC1D25, TBC1D9, TBX2, TBX3, TCEAL1, TCF25, TCF7L1, TCHH, TCP11L1, TCP11L2, TDP1, TECPR2, TENM3, TET2, TEX2, TFCP2, TFG, TGFB1I1, TH, THAP3, THBS2, THOC2, THRAP3, TIAL1, TIAM1, TJP1, TLE3, TLE5, TLK1, TLN1, TMC5, TMEM106A, TMEM115, TMEM131, TMEM171, TMEM179B, TMEM185B, TMEM192, TMEM238, TMEM94, TMF1, TMPO, TMUB1, TNFRSF19, TNIK, TNIP1, TNRC18, TNRC6B, TNS2, TNS3, TNS4, TOB1, TOLLIP, TOPORS, TP53BP1, TPM1, TPM2, TPPP3, TPST1, TRIM47, TRIO, TRIP12, TSC2, TSC22D2, TSC22D4, TSHZ1, TSHZ2, TSHZ3, TSSC4, TTBK2, TTC1, TTC14, TTC33, TTC7B, TTN, TTYH3, TUBB, TUT4, TWF1, TWIST1, UBAP2, UBE2O, UBE4B, UBR4, UBR5, UBXN2B, UGP2, UPF1, USP10, USP34, USP36, USP39, USP4, USP43, USP8, UTP20, VASP, VCL, VCP, VCPIP1, VEZT, VPS13D, VPS26C, VPS4B, VWF, WASHC2A, WDFY3, WDR24, WDR26, WDR33, WDR47, WDR81, WNK1, WNK4, WRNIP1, WWC1, WWTR1, XK, XPO5, YEATS2, YY1, ZBTB14, ZBTB33, ZBTB34, ZBTB5, ZC3H12A, ZC3H13, ZC3H18, ZC3H4, ZC3HAV1, ZDHHC5, ZFAND3, ZFHX3, ZFYVE26, ZKSCAN8, ZMYM1, ZMYM3, ZMYM4, ZMYM6, ZNF185, ZNF217, ZNF260, ZNF280D, ZNF318, ZNF358, ZNF521, ZNF532, ZNF592, ZNF609, ZNF618, ZNF668, ZNF687, ZNF692, ZNF768, ZNF777, ZNF831, ZYX, ZZEF1
Column: 41467_2021_25202_MOESM6_ESM.xlsx-e_DE_phosphosites_S2_vs_S1-Gene_symbol
Caption: Supplementary Data 4

Paper: PMC8368010 (part 1 of 3)
